Source: Rummagene, which extracts columns of genes from supplementary tables. Genes are given as human symbols even where the study used another organism, and not in the table's order.

Genes (76): SERPINA5, IGK, AGT, SERPINA3, APOE, B2M, VEGFA, FN1, TIMP2, APOA4, PTAFR, CCL2, ATP5MK, CLU, RARRES2, APP, TNF, CFI, TTR, LTF, APOC3, C4A, VTN, HP, VCAM1, IL2RA, FLT1, KNG1, F2, CXCL8, SERPINF1, IL1A, CFH, C7, IL6R, GSN, CFL1, CD14, CRYBA1, ABCF1, ITIH4, SELE, PPIA, SERPINF2, PARK7, CXCL12, SERPING1, SERPINE1, AHSG, GBP3, A2M, CHI3L1, CCL13, PRDX2, SERPINC1, NR1D2, HSPG2, IGH, PTX3, KRT1, FAM3C, APOC1, CRP, IL6, CXCL10, IL1RN, IL10, SPP1, IL13, CFB, APOA2, APOA1, C3, ICAM1, ESR1, SERPINA1
Column: ijms-20-04755.nxml--Symbol
Caption: amyloid A protein (SAA), vascular endothelial growth factor (VEGF), etc. [4,16,66,72,75,76,77,78,79,80,81], as shown in **Table 1**  Biomarkers of retinal inflammation in diabetic retinopathy (DR) patients detected using proteomic approachesAGPSERPINA3SERPINA1SERPINF2AHSGA2MAPPAGTSERPINC1APOA1APOA2APOA4APOC1APOC3APOEABCF1HSPG2B2MCRYBA1CRPCCL13CHI3L1CLUCFL1C1C3C4C7C8CFBCFHCFIESR1FGA, FGB, FGGFN1GSNGBP3HPIGHA1IGHG1IGHV3-13IGKIGHITIH4ICAM1CXCL10IL1IL1RNIL2RIL6IL6RCXCL8IL10IL12IL13KRT1KNG1LTFPTAFRCCL3, CCL4TIMP2CCL2CD14NR1D2SPP1PTX3PPIAPRDX2SERPING1SERPINA5SERPINE1PEDFPARK7FAM3CF2RARRES2SAASELEsgp130CXCL12TTRTNFTNFRVCAM1VEGFFLT1VTN

Paper: PMC6801709
